Gene lists read by software from the paper's tables and supplementary files (Rummagene). Names were converted to human gene symbols, whatever the organism studied; row order is not kept.

Genes (14): STC2, PLOD2, PDK1, LOXL2, BNIP3, RYR3, VLDLR, KDM3A, HIF1A, JUN, RAB20, NDRG1, EGLN1, P4HA1
Column: main.nxml--Gene_name; mmc1.xlsx-A-Gene_name
Caption: also identified in the hypoxia and IOX2 treatments, sharing 26 targets (Fig. 1D and **Table 1**)  List of proteins upregulated in hypoxia, IOX2, and VH032 treatmentBNIP3ADMLSTC2GTR3CAH9CCKNHIF1ARYR3VLDLRJUNF264GTR1LOXL2CAR11RAB20LYOXNDRG1PP13GP4HA1PDK1ENOGKDM3AKAD4PLOD2EGLN1INSI2

Genes (100): MIF, TPBG, NEBL, TTYH3, CAV1, SERPINF1, KDM6B, ALDOC, EFNA1, APOB, SLC25A6, SLC34A3, KDM4B, SCN2A, BACH1, GAS6, ITIH1, TCEA3, CLSTN1, NCOR2, SERPINF2, ACSS2, FZD8, C1QL1, P4HA2, PGK1, FOXF2, KNG1, KDM5B, GRB10, HRH1, MPP2, SPAG1, E2F7, LZTS2, GDF15, CD70, RARA, PNMA2, PDE2A, COMP, CAVIN1, NARF, OBSL1, CEBPD, DAB2, MN1, KDM4A, LDHA, CDC6, VASN, FOSL2, MSMO1, P3H2, GPRC5A, ESRP2, TOX, RCOR2, SCRIB, NCKAP1L, KDM4C, MAFF, LUM, ANLN, ISG20, TMOD2, FADS3, PGAM1, FADS2, APOA1, APOE, LYPD3, AMD1, EPHA3, CDCP1, SEPTIN4, CD5L, LRP1, PLOD1, QSOX1, MUC1, GSTA1, TSTD2, TCF19, DDIT4, ITIH2, NAV1, ITIH3, PGM1, ALDOA, GPRIN3, KDM5C, SERPINE1, TNS3, AFP, GYS1, BMPR2, HBD, ERO1A, AHSG
Column: mmc1.xlsx-B-Gene_name
Caption: Supplemental Table S1

Paper: PMC8313594
